Gene lists read by software from the paper's tables and supplementary files (Rummagene). Names were converted to human gene symbols, whatever the organism studied; row order is not kept.

Genes (15): IL6 CHI3L1 CXCL8 CCL2 IL5 IL7 CCL11 IL15 IL16 CCL22 VEGFA IL10 CXCL10 TNF CCL4
Column: v1.xml-Table_2-Unnamed_0

Paper: PMC6212343
